Source: Rummagene, which extracts columns of genes from supplementary tables. Genes are given as human symbols even where the study used another organism, and not in the table's order.

Genes (8): IFNGR1, IL1A, IL1B, NLRP3, STAT3, TLR4, TNF, TNFAIP3
Column: 13019_2024_Article_3038.nxml-Table_1-Genes

Genes (6): CEBPB, JUN, REL, SP1, SPI1, STAT1
Column: 13019_2024_Article_3038.nxml-Table_2-Key_TF

Genes (89): AIFM1, ALOX15, BAX, BCL2, BID, CAMK2B, CAPN1, CAPN2, CASP1, CASP8, CFLAR, CHMP1A, CHMP2A, CHMP2B, CHMP3, CHMP4C, CHMP5, CHMP6, CHMP7, CYBB, CYLD, DNM1L, EIF2AK2, FADD, FAF1, FAS, FASLG, FTH1, FTL, GLUL, HMGB1, HSP90AA1, IFNAR1, IFNAR2, IFNB1, IFNG, IFNGR1, IFNGR2, IL1A, IL1B, IL33, IRF9, JAK1, JAK2, JAK3, MAPK8, MLKL, NLRP3, PARP1, PGAM5, PLA2G4A, PPIA, PPID, PYCARD, RBCK1, RIPK1, RIPK3, RNF31, SHARPIN, SMPD1, SPATA2, SQSTM1, ST13, STAT1, STAT2, STAT3, STAT4, STAT5A, STAT5B, STAT6, TICAM1, TLR3, TLR4, TNF, TNFAIP3, TNFRSF1A, TNFSF10, TRADD, TRAF2, TRAF5, TRPM7, TYK2, USP21, VDAC1, VDAC2, VDAC3, VPS4A, XIAP, ZBP1
Column: 13019_2024_3038_MOESM1_ESM.docx-0-Necroptosis_Genes

Paper: PMC11389343
